Paper: PMC7293582
Gene lists read by software from the paper's tables and supplementary files (Rummagene). Names were converted to human gene symbols, whatever the organism studied; row order is not kept.

Column: ALZ-16-896-s001.xlsx-Supplementary_table_1-Unnamed_1
Caption: Supporting Information  Click here for additional data file
Genes (37): CD81, GNA13, TUBB4A, VDAC1, HSPD1, H2BC1, ACTB, RHOA, ANXA5, ALB, TSPAN7, H2AC4, ATP5F1B, TSPAN15, TUBB2A, CD47, CD82, LAMP2, ACTN1, ITGB1, FLOT1, TUBB, CD63, GLUD1, GAPDH, GNAO1, PDIA3, H1-3, PFKM, CD59, ANXA6, CD9, FLOT2, TSPAN8, TUBA4A, CHMP4B, RAB6A

Column: ALZ-16-896-s001.xlsx-Supplementary_table_3-Supplementary_table_3_Identification_of_Brain_EV_proteins
Caption: Supporting Information  Click here for additional data file
Genes (12): C2, PLAC8, C7, ID1, C5, C9, C12orf57, SUPT20H, C4A, C6, BBS9, C3

Column: ALZ-16-896-s001.xlsx-Supplementary_table_4-Unnamed_2
Caption: Supporting Information  Click here for additional data file
Genes (473): SEPTIN6, TTYH1, L1CAM, SURF4, RPN1, SLC44A2, SAMM50, TYRP1, OPCML, ADD2, NPTX1, COPS4, RAB2A, SVIP, RAB31, EEF1B2, OTUB1, CRIP2, WDR1, PPP2R1A, PDIA3, VAPB, SV2A, WASF1, ARF3, NCALD, SGIP1, PGK1, BIN1, VDAC1, GGT7, GRM5, GNA11, GRIK5, ALDOC, VAT1, ACOT7, DKK3, SFXN1, AP2A1, ARPC4, FSCN1, DCTN2, SLC1A4, PHB1, SNAP91, PAK1, CRYL1, DHRS7, ACTC1, BDH2, SEPTIN3, RAP2A, EPN1, DLD, TTYH2, RUFY3, BTAF1, TLN1, TMOD2, GSTP1, LDHB, LAMP2, S100B, ALDOA, GRIA2, SLC24A2, MGLL, ATP5PD, ACTG1, GSTM1, ARF4, PYGB, PSD3, DPM1, COX5A, ENPP6, ABI2, PPP1R3A, CD9, ARL8A, KCNA2, GPM6A, RAB14, PACS1, RAB8B, TLN2, PCBP3, ALDH2, AHCY, HSPA5, ARPC2, HDHD2, SYNJ1, CAMKV, PCBP2, ANKH, CPNE3, CSRP1, NCEH1, LIN7A, CD151, MT-CO2, HYOU1, SCG2, AMD1, BASP1, VAMP2, ANXA7, ACSL6, FXYD6, FARP1, VAT1L, GANAB, G6PD, PDCD6, FAS, DPP6, CUL3, ADD1, MAP1A, GSTM3, CPLX2, AQP1, CD81, NCAM1, PEBP1, STIP1, SYNPO, MAP6, ICAM5, IST1, HINT1, TF, CDS2, APOD, PGAM1, NEDD8, PON2, AP1B1, OXR1, PEF1, CENPU, VPS29, EPDR1, MIF, YKT6, PI4KA, AQP4, UQCRC2, PLCB1, NUTF2, SEPTIN9, COX5B, ARL6IP5, PEPD, NCAM2, C1QBP, SCRN1, NFASC, CALR, IAH1, TPBG, BSN, HMGB1, UQCRB, GNA13, LAMP1, CAND1, VGF, GRHPR, PYGM, UQCRQ, DPP10, PRPS2, AP2S1, CISD1, MOG, CLIC4, TFRC, GFAP, RTN1, PRDX2, PDXK, GLOD4, CDK5, ATP6V0A1, VDAC3, UCHL1, PEA15, CCT6A, ACAT1, TFG, WDR37, SYN1, IMPA1, MYO5A, PTPA, QDPR, RAB6B, RAB5C, PRRT2, CNPY2, SBF1, GNAO1, EHD3, PIN1, MTCH2, ORM1, VDAC2, PRDX6, APMAP, TPP1, CD47, FKBP2, ATP5MG, FLOT2, GNAI1, PDE2A, FLOT1, ANXA3, RAB8A, APOA1, ANXA1, PTPRN, NDRG2, PAFAH1B1, SDHB, ATP9A, ATCAY, SSBP1, FXYD7, HSPB1, SCN2B, GNAZ, NCKAP1, NDRG1, PCBP1, RTN3, ANK2, REEP5, ACTB, PPIA, STX1B, SCN2A, GPM6B, MLC1, RHOB, RAB21, TPM3, AP2B1, CMC1, VCAN, GNAQ, SERPINA1, RAB3C, COTL1, CARTPT, GNAI2, DDAH1, MAT2B, EGFR, NPTN, LMAN2, JPT1, AMPH, VAPA, MYL6, PRDX3, STX1A, DCLK1, CUTA, CPNE6, NRCAM, CADM2, NRN1, PHGDH, ANXA4, TPPP3, UQCRC1, CHGB, PADI2, MTPN, SEPTIN8, GPX4, RGS7, COX6C, HBB, NENF, SYT2, SMS, TTYH3, ESYT1, MTCL3, CADM3, ANXA6, CYP21A2, ADH5, PURA, LASP1, ACAA1, PLPP3, ANXA2, ANXA11, FBXO2, TPPP, SEPTIN11, SCG3, RFTN2, MT-CYB, SLC44A1, COX7C, JAM2, FHL1, GNAS, DNM1L, RAC1, MBOAT7, P2RX7, TPM4, CNDP2, WASF3, NPTXR, PGM1, PALM, WBP2, NDRG3, CAV1, FABP7, CRYAB, PLEC, NCS1, RAB18, MT-ATP6, AAK1, CD59, CRYM, SLC32A1, ATP6V1F, EPHA4, PCSK1, UQCRH, EEF2, PRDX1, HBD, GMFB, GSTO1, PSMD2, STX12, SDHA, PLD3, SV2B, PARK7, RAB7A, DCTN1, GRM3, HK1, TMEM121B, PDIA6, SKP1, VPS35, RAP1B, PRDX5, KIFAP3, RAB5B, NEGR1, CDC42, OLA1, AP2M1, GSTT2, UBE2N, RAB35, RALA, SPAG1, ARPC3, SCAI, GSTM2, AP2A2, MAL2, ARF5, SYT7, GRIA3, MGST3, NTM, IGSF8, EFHD2, SEPTIN7, UQCR10, CBR1, RAB1B, SLC30A3, MAP1B, LSAMP, TKT, CYCS, EEF1G, MYADM, ASAH1, CAPZB, CAP1, SYT1, SEPTIN5, SYN2, PPIB, HNRNPK, STOM, PHF24, VAMP1, IDH3A, CPNE5, ERP29, HSPA9, PLS3, C6orf58, ATP6V1D, EEF1A1, CSN2, CAP2, GPD2, LRP1, CAB39, MT3, HPRT1, ARL8B, THY1, NDRG4, KPNB1, SLC14A1, LY6E, NCAN, PRPS1, MRS2, RAP1GDS1, STMN1, LHPP, DEFA1, P4HB, PLCD3, MBP, RAB3A, GAA, AGL, ERP44, GRIK4, SNTA1, LY6H, RAN, AP3D1, CNTN1, NCDN, UBA1, SYNPR, ENPP4, ANXA5, NME2, NSF, LDHA, RAB1A, MAPT, VBP1, TRIM2, ABCD2, ATP5ME, CTBP1, PPT1, SIRPA, RAB10, CDIP1, RTN4, CD44, RHOA, RIDA, SPTBN1

Column: ALZ-16-896-s001.xlsx-Supplementary_table_4-Unnamed_6
Caption: Supporting Information  Click here for additional data file
Genes (500): MYO5A, NENF, HK1, SAMM50, UCHL1, GNAI1, ATP6V0A1, GSTT1, SLC1A4, SLC26A3, LRP1, ADH5, SV2A, FAS, G6PD, ALDH5A1, ACTB, CCT6A, ALDOC, VAT1, ATP5PD, AP2A2, NCAM2, MTCH2, NCAN, ARPC4, SERPINA1, SVIP, RTN1, AP2M1, PSMD2, CRIP2, RAB14, S100A6, OPCML, DPP6, SEPTIN11, FLOT1, BDH2, GNAI2, MGST3, GPM6B, COX5A, PDE2A, SLC14A1, SLC30A3, REEP5, GSTM3, HSPB6, CPNE5, PHGDH, S100B, GNAZ, PDIA6, VPS45, RAB6B, HINT1, SEPTIN8, BRK1, CRYAB, PRDX2, HBB, SSBP1, SCN2B, MAP6, BTAF1, CALR, STIP1, ACTG1, CAMKV, CAP2, GNAQ, EEF1B2, PDCD6, PTPA, HDHD2, CDIP1, PEBP1, AMD1, COPS7A, VDAC3, PHF24, GPM6A, PADI2, PYGB, QDPR, PHB1, RPN1, GSTO1, GNA13, NDRG4, CPNE3, COPS4, PLS3, OPA1, STX1A, TTYH3, EPDR1, P4HB, CRYL1, IMPA1, NPTN, MFGE8, GMFB, SLC32A1, CDS2, ARF1, UBA1, NDRG2, VPS4B, CD81, ANXA1, MT-ATP6, PRDX5, CAP1, GRHPR, VDAC2, RAB21, LY6H, NCALD, COTL1, BASP1, PPIB, VAT1L, UQCRB, HYOU1, ATP5MG, RAB8B, ACTC1, NFASC, PAFAH1B1, AMPH, KRT81, UBB, UQCRC1, PTPRN, GRM2, IAH1, NME2, LSAMP, RHOG, CAV1, DNM1L, PLD3, VCAN, PEF1, RAN, PGM1, NDRG3, RAB35, ARF5, VAMP2, CNTN1, RAC1, TPM3, RAB5C, RAP1B, TMEM121B, FBXO2, DDAH1, CHGB, AP2S1, WASF1, CUL4A, NTM, HEBP1, SNX3, SYN1, AP3B2, CLIC4, DPM1, RAB4B, NUTF2, AP2B1, CDC37, SYT1, SCAI, RAB3A, ABI1, PRRT3, RTN3, THY1, PPT1, COX5B, PRPS1L1, PLPP3, ABCD2, MAP1B, SIRPA, SEPTIN9, RAB18, GPD2, CD47, C1QBP, SDHB, PYGM, UBE2N, NRCAM, UQCR10, ACSL6, UBC, TPM1, HSPA5, STX1B, AP3D1, ACAT1, ATCAY, AOC3, RAB1A, TF, APMAP, DCTN2, HINT3, BSN, PLEC, GRIA2, EGFR, MAT2B, GPD1L, CPNE6, PPP2R1A, CSPG5, PEA15, PGK1, CBR1, TTYH2, DHRS7, HMGB1, ATP6V1F, SYNJ1, SLC44A2, CUTA, CAB39, CYCS, ADD1, VGF, AQP1, GSTM2, ORM1, CADM3, PSD3, GSTP1, PALM, CDC42, AP2A1, VPS29, HBD, STMN1, SEPTIN5, SCRN1, IPO5, CMC1, TMOD2, HPCA, CAPZB, PI4KA, WDR47, SYN2, CRYM, BIN1, MT-CYB, MTPN, MT-CO2, PRPS2, ERP44, ANXA5, CENPU, NCDN, RAB7A, ACAA1, JAM2, OTUB1, GPX4, DKK3, SEPTIN3, ADD2, ARL6IP5, ALDH2, TLN2, SPAG1, CPNE1, GNL1, DPP10, STX7, NCEH1, MYOF, SCN2A, ANXA2, NPTX1, GRM3, FSCN1, CDK5, ARL8B, YKT6, GNA11, UQCRH, KPNB1, RAP1GDS1, WFS1, PPIA, GSTT2, SPTBN1, NSF, ANXA3, WIPF2, MOG, SBF1, FXYD6, AHCY, HSPA9, VBP1, PAK1, PLCB1, RGS7, ANXA6, ENPP6, RHOB, PHB2, TLN1, VDAC1, NDRG1, PCSK1, LHPP, PON2, DCLK1, KLC1, CAND1, LAMP2, PRPS1, APOE, ABR, PURA, SYNPR, RAP2A, CUL4B, CD59, GRIK4, VAMP1, PARK7, CALB2, MAP1A, CSRP1, ABI2, MAL2, TPBG, RALA, UQCRQ, GLOD4, OLA1, ANXA7, APOD, PIN1, STX12, SCG2, AP1B1, CADM2, PRDX3, P2RX7, RFTN2, TYRP1, CD151, DLD, TPPP3, FLOT2, PRRT2, MYADM, GRIK5, HPRT1, PGAM1, ARF4, FLNA, SFXN1, NAGK, NCKAP1, COPS5, EEF1A1, PRDX6, TKT, CMBL, ARF3, SLC24A2, RHOA, MBP, GFAP, ATP9A, DENR, TTYH1, DEFA1, EHD3, CISD2, IDH3A, VAPB, MAG, L1CAM, SYT2, PDIA3, HNRNPK, EEF2, GGT7, ACOT7, COX7C, C6orf58, FKBP2, CUL3, SGIP1, VPS35, SURF4, WBP2, RTN4, SNTA1, FHL1, MTX2, WDR1, ESYT1, DDAH2, SYT3, MRS2, PRDX1, COX7B, TPPP, VAPA, UQCRC2, GDE1, OXR1, NCAM1, SEPTIN7, MAPT, EEF1G, ANK2, STOM, ZYX, CYP21A2, KIFAP3, LDHA, SEPTIN6, CISD1, RAB10, FARP1, MBOAT7, SLC44A1, PTPRA, WDR37, ERP29, PLCD3, TRIM2, MLC1, GANAB, SDHA, HADHB, OGA, LDHB, HSPB1, SNAP91, NEDD8, ARPC3, RAB5B, LY6E, RUFY3, FXYD7, PACS1, RAB3C, PPP1R3A, EFHD2, KCNA2, RAB2A, SKP1, CPLX2, ATP6V1D, ALDOA, SYT7, ICAM5, ANXA11, NPTXR, ATP5ME, MIF, KRT86, ANXA4, EMC1, SV2B, NEGR1, HACD3, IGLL5, DNPH1, CD9, EPHA4, CTBP1, NCS1, NRN1, IST1, CNDP2, AQP4, IGSF8, PDXK, GNAO1, MT3, PTGDS, GLIPR2, TPP1, CNPY2, COX6C

Column: ALZ-16-896-s001.xlsx-Supplementary_table_6-Unnamed_2
Caption: Supporting Information  Click here for additional data file
Genes (479): RAB35, ADH5, OXR1, VCAN, PTPA, VPS29, AOC3, PPIA, LSAMP, VPS35, PPT1, GPM6A, CSN2, PLEC, DPP6, GRIK5, ASPM, ANXA4, CLIC4, SPAG1, P2RX7, CYP21A2, BIN1, CD59, YKT6, PADI2, PRDX6, SERPINA1, SLC44A2, SVIP, SDHB, NTM, ATP9A, SCN2A, PPP2R5D, NEGR1, SEPTIN7, ERP44, LY6H, VAMP2, TPM3, LDHA, SCG5, PEA15, GMFB, FLOT1, RHOB, TLN1, NCEH1, ACAA1, YWHAG, FXYD6, TPP1, DDAH2, AP2B1, HMGB1, CISD1, ENPP6, AMPH, VBP1, SLC26A3, RAP2A, FKBP2, NCALD, TPPP, BDH2, OLA1, LHPP, PLCE1, FSCN1, P4HB, CALB2, LAMP1, CDS2, PHF24, NRCAM, VDAC3, HSPB1, SIRPA, AP1B1, ABCD2, EGFR, DEFA1, SBF1, HK1, RAB3A, MAG, MIF, IPO5, EPDR1, BTAF1, NCAM2, STMN1, UBA1, PURA, VDAC2, MAP1B, C6orf58, RAB3C, KRT86, TPCN2, SEPTIN8, LDHB, SLC30A3, PSD3, HNRNPK, COX7C, GSTM3, NEDD8, GNA13, GNAO1, YWHAB, PPP2R1A, VGF, GANAB, CNDP2, SCAI, GSTM2, UQCRQ, RTN3, RAB21, CISD2, PAK1, SEPTIN3, CD151, ACTC1, CD47, CAV1, DCLK1, GLOD4, STX7, WDR1, DCTN1, ANKH, NDRG4, NUTF2, PDIA3, PDIA6, CD9, FXYD7, ERP29, SLC24A2, SV2B, WFS1, AHCY, NPTXR, IGSF8, ANXA3, RAB4B, SEPTIN11, UCHL1, TKT, GNAZ, SLC32A1, GSTM1, CAP1, CYCS, ERO1A, SEPTIN5, EPHA4, NPTN, PPIB, LRP1, MBOAT7, NRN1, GGT7, ANXA2, RAB5C, FBXO2, RFTN2, ATCAY, FARP1, CRYAB, VAMP1, SYN2, MTX2, RAB7A, PON2, GRM2, AMD1, OGA, UQCRH, HBD, CDC37, NDRG1, PI4KA, ACAT1, CALR, MYL6, CCT6A, PHB2, IST1, ARPC4, PRRT2, HYOU1, ORM1, KPNB1, PLCD3, ATP5MG, TTYH1, PRDX2, RAB1A, NCAM1, SYNE1, APOA1, ATP5PD, JPT1, EEF1B2, GNAI1, CDK5, ATP5ME, PLS3, PEBP1, ALDH5A1, FAS, CSRP1, AP2A2, RAB6B, AP3D1, OPCML, TRIM2, PTGDS, SDHA, ANXA5, CDC42, HSPA9, AQP4, ANXA7, SLC14A1, BRK1, SUSD2, PRDX1, EEF1G, PYGB, ACTN1, DPP10, CADM2, CPLX2, PTPRN, GPD2, SFXN1, SMS, MTPN, RUFY3, COX7B, ADD2, MFGE8, COPS4, PHGDH, EEF1A1, GRIA2, PGAM1, PTPRA, DLD, SFXN3, SYT1, ALDOA, MTCH2, CPNE3, STX1A, CNPY2, TXNL1, NT5E, SYNPR, ASAH1, SV2A, PLD3, PHB1, CAND1, NCS1, RTN1, ALDH2, RAB10, SEPTIN9, ANXA6, SAMM50, TF, COX6C, PALM, PEPD, LAMP2, SLC1A4, PRDX5, GNAI2, SNTA1, CHGB, HPRT1, RCN2, GDE1, ANK2, CPNE1, PGK1, APP, GRM3, PNPO, NEFM, ALDOC, ATP6V1D, MAP4, MYO5A, YWHAZ, HBB, MTCL3, CMC1, UQCRC1, GRIK4, ZYX, LY6E, PDXK, ARPC2, GLIPR2, NPTX1, ICAM5, SCG2, SYN1, AP2S1, CAMKV, SPTBN1, GRIA3, NCAN, DCTN2, PCSK1, PACS1, MBP, GNA11, PDE2A, MAL2, CRYM, SYNJ1, CARTPT, TPBG, PARK7, DNPH1, MAT2B, UQCRC2, PGM1, HADHB, SYT2, SDHD, SCRN1, HINT1, CD44, YWHAE, NCDN, YWHAH, RAP1B, SCG3, GSTP1, TTYH3, EEF2, HDHD2, AP2M1, NFASC, ANXA1, CADM3, MRS2, PHPT1, FHL1, LIN7A, TMEM121B, CTBP1, REEP5, STX1B, PGD, PLCB1, GFAP, SSBP1, WASF1, CAPZB, SLC3A2, TMOD2, COPS5, SCN3A, TLN2, NDRG2, STX12, IDH3A, MYOF, VAT1L, MT3, JAM2, COX5A, NME2, QDPR, CAP2, YWHAQ, APMAP, OTUB1, ATP6V0A1, CBR1, BSN, ARL8A, ANXA11, MLC1, WDR37, CUTA, GPM6B, UQCRB, NCKAP1, RAC1, RHOA, CDIP1, DKK3, SNAP91, MT-CO2, CRIP2, MAPT, STOM, PRDX3, SYN3, S100B, CD82, DDAH1, WIPF2, SLC44A1, RTN4, CPNE6, THY1, DNM1L, PLP2, HINT3, AQP1, AP2A1, NSF, PSMD2, FLOT2, PLPP3, DHRS7, ARPC3, CNTN1, BASP1, MAP1A, C1QBP, RPN1, STIP1, UBE2N, GRM5, VDAC1, MT-CYB, HSPA5, ATP6V1F, APOD, PIN1, RALA, COTL1, TPPP3, AGL, FLNA, ATP4A, CAB39, MAP6, RAB14, ABI2, ACSL6, APEH, SYT7, ACOT7, ABI1, RAB8B, KIFAP3, CSPG5, LASP1, ENPP4, VAT1, RGS7, APOE, CENPU, CPNE5, SGIP1, COPS7A, GNAQ, MT-ATP6, SNX3, RAB5B, SEC62, COX5B, MOG, MGST3, ADD1
